Gene lists read by software from the paper's tables and supplementary files (Rummagene). Names were converted to human gene symbols, whatever the organism studied; row order is not kept.

Genes (13): ABCB1 BRAF CDKN2A DDX3X FGFR1 HDAC9 KDR KRAS MSH6 NOTCH1 PIK3R1 PTPN11 SETD2
Column: BPA-32-e13107-s002.xlsx-Supplementary_Table_1-Supplementary_Table_1_List_of_genes_examined_by_DNA_targeted_sequencing
Caption: Targeted DNA Panel, which examined coding exons or hotspots of 91 glioma‐relevant genes (Table **S1**)  Table S1 List of genes examined by target sequencing. Table S2: Univariate Cox proportional hazards regression models of clinical features. Table S3: Gene CNVs identified in IDHwt, pTERTwt glioblastomas. Table S4: Clinical impact of TERT alterations in IDHwt, pTERTwt glioblastomas. Table S5: Molecular alterations in “mechanism of telomere maintenance not yet found” group of tumors. Table S6: Chromosomal changes in IDHwt, pTERTwt glioblastomas. Table S7: List of mutations identified in IDHwt, pTERTwt glioblastomas. Table S8: Gene mutations found in IDHwt, pTERTwt glioblastomas after COSMIC filtering  Click here for additional data file

Genes (13): ABCC9 CCND1 CDKN2B DRD5 FGFR2 H3C2 KEL LZTR1 MTOR NRAS PIK3R2 PTPRD SMARCAL1
Column: BPA-32-e13107-s002.xlsx-Supplementary_Table_1-Unnamed_1

Genes (13): ADAM29 CCND2 CDKN2C EGFR FGFR3 H3C3 KIT MDM2 MYC PBRM1 PMS2 RB1 SMO
Column: BPA-32-e13107-s002.xlsx-Supplementary_Table_1-Unnamed_2

Genes (13): AKT1 CCND3 CIC ERBB2 FGFR4 HMCN1 KLF4 MDM4 MYCN PDGFRA POLE ROS1 SPTA1
Column: BPA-32-e13107-s002.xlsx-Supplementary_Table_1-Unnamed_3

Genes (13): ATRX CDH18 COL1A2 ERBB3 FUBP1 HRAS KMT2B MET NF1 PDGFRB PPM1D SCN9A STAG2
Column: BPA-32-e13107-s002.xlsx-Supplementary_Table_1-Unnamed_4

Genes (11): BCOR CDK4 CSF1R ERBB4 GABRA6 IDH1 MLH1 NF2 PTCH1 SEMA3C TCHH
Column: BPA-32-e13107-s002.xlsx-Supplementary_Table_1-Unnamed_5

Genes (12): BCORL1 CDK6 CTNNB1 FAT1 IDH2 KMT2D MSH2 NLRP5 PIK3CG PTEN SEMG1 TP53
Column: BPA-32-e13107-s002.xlsx-Supplementary_Table_1-Unnamed_6

Genes (15): CCND2 CCNE1 CDK4 CDK6 EGFR ERBB2 MDM2 MDM4 MET MYC PDGFRA PIK3R1 PTEN RB1 TP53
Column: BPA-32-e13107-s002.xlsx-Supplementary_Table_3-Supplementary_Table_3_Gene_CNVs_identified_in_IDHwt_pTERTwt_glioblastomas

Genes (64): ABCC9 AKT1 ATRX BCOR BRAF CDH18 CDKN2A CIC CSF1R CTNNB1 DDX3X DRD5 EGFR ERBB2 ERBB3 ERBB4 FAT1 FGFR1 FUBP1 GABRA6 H3-3A H3C2 HMCN1 HRAS KDR KEL KIT KMT2B KMT2C KMT2D LZTR1 MDM2 MLH1 MSH2 MSH6 MTOR MYC MYCN NF1 NF2 NLRP5 NOTCH1 PBRM1 PDGFRA PDGFRB PIK3CA PIK3CG PIK3R1 PMS2 POLE PPM1D PTCH1 PTEN PTPN11 PTPRD RB1 ROS1 SCN9A SEMG1 SETD2 SMARCAL1 SPTA1 TCHH TP53
Column: BPA-32-e13107-s002.xlsx-Supplementary_Table_7-Unnamed_6

Genes (16): EGFR FGFR1 HMCN1 KMT2C KMT2D NF1 NLRP5 NOTCH1 PDGFRA PIK3CA PIK3CG PTCH1 PTEN RB1 SPTA1 TP53
Column: BPA-32-e13107-s002.xlsx-Supplementary_Table_8-Supplementary_Table_8_Gene_mutations_found_in_IDHwt_pTERTwt_glioblastomas

Paper: PMC9616088
